Source: Rummagene, which extracts columns of genes from supplementary tables. Genes are given as human symbols even where the study used another organism, and not in the table's order.

Genes (9): MCAM, BCL2, B2M, E2F1, RB1, CFLAR, TP53, MET, MYC
Column: jcav08p2449.nxml--Symbol
Caption: Corporation, USA. The names of all genes tested are listed in Table 2A- Table **2C**  Differential expression gene of Jin+DDP compared with MOCKB2MTGFβ-1NFkB1MYCTP53RB1MCAMMETCFLARE2F1BCL2

Paper: PMC5595074
